Gene lists read by software from the paper's tables and supplementary files (Rummagene). Names were converted to human gene symbols, whatever the organism studied; row order is not kept.

Genes (1133): CYB5B, TIMM8A, MRPS11, ACACA, ACAA1, NDUFAF2, CRY1, SLC25A39, PRDX5, FTH1, USP30, PTRH2, COX7C, MOCS1, PRIMPOL, SFXN2, MTERF2, KYAT3, PC, BNIP3, RPUSD3, DELE1, NDUFA6, NOCT, CPT1A, SLC25A51, LDHD, COA8, DUS2, AHCYL1, TCAIM, SDHB, MRPL48, HSDL1, ARMCX2, IDE, RCC1L, IARS2, POLG, IMMT, NDUFAF5, NDUFS2, TFB1M, DNAJC15, MRPL58, AGPAT4, RDH13, SPATA19, TIMM23, MIEF1, OMA1, SLC25A22, GUK1, MRPL52, STOML2, OPA3, MRPS7, MIMS1, ADHFE1, MSRB2, OAT, MRPL57, SLC25A28, UCP1, CYP27B1, C8orf82, MICU2, MRPS26, PISD, TIMM17A, ACACB, NDUFA7, MRPL16, CYP11A1, NGRN, ASPNAT, ATPAF1, CHCHD3, PANK2, NFU1, LARS2, PCCB, ARL2, SLC25A23, OSBPL1A, TST, MPC2, MT-ND5, ALKBH1, CYCS, ECHDC3, NLRX1, APOOL, MTHFS, TRIAP1, UQCRFS1, FECH, NDUFA5, RAB5IF, MRM3, NDUFAF3, MTARC2, SLC25A31, CHCHD2, PUSL1, TMEM143, PRELID3B, MYG1, PRDX4, SLC25A41, MICU3, DMAC2, MRPL12, MYO19, MIEF2, MRPL13, COX6A1, FASTKD3, ARF5, KGD4, ATP5PO, CS, HIBCH, NT5DC3, MRPS30, DHRS2, ACOT9, BPHL, ALDH6A1, TRMT1, AKR1B10, BCKDK, LYRM7, NDUFA13, ABCB7, MRPL15, SLC25A47, MRPL9, ABAT, DNAJC11, ROMO1, MTG1, ARMCX3, SLC25A18, PUS1, MRPS33, ABHD10, QDPR, ACLY, PNPO, MCUB, DHODH, MECR, UNG, GCSH, GSR, TIMM21, SOD1, MRPS21, MRPS27, DNAJA3, MTRES1, ALDH2, TMEM205, LRPPRC, ACAD9, COX7B2, COX14, SLC25A20, LYRM4, NUDT8, MT-CO2, COX11, MRPL45, PDK2, PARS2, SDSL, SUCLA2, MTX3, SLC25A10, COQ10A, HSDL2, PHB2, PTRH1, TMEM126A, PNPT1, TUFM, MT-ND3, PINK1, DIABLO, RTN4IP1, ECH1, BCL2L11, RTL10, COA6, TMLHE, MRPL20, CBR4, MTHFD2, BCL2L1, DBT, TIMM10B, LETM1, IVD, PTCD3, PNKD, GATD3, HTATIP2, METTL17, NDUFAF6, MRPL40, DTYMK, UCP2, ATP5MC3, ABCD3, PLD6, OXR1, COA4, PDHB, MRPL30, PRDX2, PPA2, DNAJC4, MTX2, COA1, COX6B1, ACOT13, DHRS1, MTFR2, PDSS1, COX7A1, ECHDC2, MRPL49, CCDC127, ME2, VDAC1, MRPS35, AFG3L2, UQCC4, MRPS17, TSFM, HIGD1A, ATAD1, LDHB, AGPAT5, ABCB6, CASP3, ABHD11, POLQ, SLC25A4, MRPL24, ACSM3, MRPL35, MCCD1, DBI, MAOA, NDUFB10, STOM, BCL2L2, ECHDC1, SLC25A21, MRPS18B, TRAP1, DHTKD1, FARS2, PEX11B, GLS2, MPC1L, OXCT1, ACCS, NDUFAF7, MTX1, MGARP, MRPS34, ATAD3B, ALDH1L2, TRIT1, DNAJC28, NOA1, MRPL19, COX18, MTRF1, LYPLAL1, TIMM22, MRPS25, TK2, CARS2, PMPCB, MRPS18A, ATP5MF, MTHFD1L, PLPBP, ETFDH, FAHD1, GLRX5, BDH1, MRPL18, DARS2, LYRM1, HSCB, HADH, HDHD3, ISOC2, SLC25A27, PDHA1, HOGA1, GRPEL1, NDUFB2, ACOD1, PRDX6, PREPL, TWNK, TMEM126B, FBXL4, COA3, GPD2, ISCA2, SLC25A40, OGDH, FAHD2A, NDUFA3, PRKACA, MTERF3, AGXT, SLC25A43, TIMM44, SARS2, SLC25A53, TTC19, PAM16, ALDH18A1, MRPL43, MUTYH, MGST3, MPV17L, COX19, MGME1, NME3, SLC25A46, COX5B, AUH, GRPEL2, CEP89, AARS2, SND1, MRPL46, ERAL1, ALDH9A1, NTHL1, AFG1L, PXMP2, COQ4, SFXN1, MTFP1, AMT, LYRM2, OCIAD1, OXLD1, NDUFS4, IDH3B, SYNJ2BP, CMC4, MRPL47, MMADHC, ARMC10, GPAT2, OXNAD1, GFM2, TRMU, ACSF2, MTPAP, SLC25A38, MRPL53, HSPE1, SPHK2, ALDH4A1, STYXL1, MPC1, FASTK, NDUFB11, GTPBP10, NIPSNAP3B, HMGCL, TRMT10C, TRMT2B, TOMM40, DNAJC19, PTCD2, GATB, PDE2A, APEX1, ACAT1, BOLA1, THEM5, SLC25A52, ACADS, RPIA, BCKDHA, GPT2, ATP5MC1, PTPMT1, ATPSCKMT, UQCR11, ECHS1, SUGCT, PARK7, CSKMT, HIGD2A, MDH2, NME4, PCBD2, SUPV3L1, CYP24A1, FPGS, BCL2L13, GPAM, MTRF1L, MRPL44, ATP5IF1, FABP1, PRODH, ALDH5A1, BIK, NUDT6, TOMM22, SLC25A13, C15orf61, NUDT5, CHCHD7, TOMM6, NFS1, METTL15, MT-ATP6, HARS2, YARS2, RNASEH1, C2orf69, NDUFA8, AASS, RBFA, DCAKD, UQCRC2, MICOS10, TMEM11, XPNPEP3, MTHFD2L, COMT, CLYBL, ALDH3A2, MRPL37, SLC25A29, NEU4, SLC25A6, TARS2, TIMCC, PITRM1, ACSL1, ACSL6, SPRYD4, TIMM13, UCP3, ATPAF2, QTRT1, MRPS2, MPV17, EFHD1, HIBADH, AK3, PDHA2, PLSCR3, PMAIP1, OCIAD2, ATP5F1C, SLIRP, TOP3A, SLC25A14, TOMM20, GLYAT, NDUFC1, ACOT2, LETMD1, COQ2, FDX2, TRMT5, COX6C, FAM162A, SLC25A37, GRHPR, NDUFV2, PPOX, FKBP8, ABCB8, NT5M, MISO1, PET117, MRPL28, MRPL32, NDUFB7, ABCD1, MRPL3, QRSL1, CKMT1B, BBC3, MRPS10, ETFRF1, MRPS9, MTFR1L, MT-ND2, MRPL14, MTARC1, MRPL27, CYB5R3, MRPL41, GFM1, GDAP1, MRPL42, STAR, RECQL4, MRPS31, ATP5PD, MACROD1, RARS2, YRDC, GFER, SFXN5, MRPL11, NAGS, DAP3, UQCRH, TRNT1, METTL4, SDHAF3, MRPS14, BAK1, NIT2, PDP2, SDHAF1, CPS1, MRS2, MSRB3, DGLUCY, PDE12, BNIP3L, TOMM70, ATP5PB, AKR7A2, LIPT1, METTL8, METTL5, UQCRB, ABCB10, ATAD3A, RHOT1, MCEE, HDHD5, COX7A2, GUF1, COQ10B, BOLA3, IDI1, ISCU, ADCK1, PPTC7, NDUFS1, ARG2, FDX1, CLPP, CRYZ, TRMT61B, MRPS28, DMAC1, SAMM50, FUNDC1, GLUD2, TIMMDC1, AMACR, CHCHD5, MFF, ARMCX1, MTG2, ACSM1, ETFA, ACSM5, NDUFA1, NDUFAF8, SCO2, HCCS, GLS, FASTKD4, GLRX2, MRPS6, ENDOG, ACOT7, DUT, ACSM2B, DMPK, MCAT, CKMT1A, TMEM14C, PRELID1, GCDH, ABCD2, FIS1, POLB, GSTZ1, MRPL33, TIMM17B, ALAS1, SIRT3, NIT1, IBA57, IDH3A, FOXRED1, MCCC2, BCL2, ATP5F1E, OTC, SPG7, FASTKD1, NDUFAB1, MICOS13, DMGDH, PYCR2, MTO1, NSUN3, ACOT11, MALSU1, PRSS35, DECR1, MRM1, HMGCS2, MT-ND6, VDAC3, RMDN3, MRPL51, FASN, HADHA, ECI2, PIGBOS1, MRPS23, PET100, AADAT, FMC1, SARDH, IMMP2L, COASY, PICK1, ALDH7A1, MTCH2, MRPL50, MRPS12, NMNAT3, OSGEPL1, CLPB, SMIM8, ACSS1, AK2, LACTB2, PHYH, BCL2A1, LETM2, ABCA9, SLC25A35, BCAT2, MRPL1, DGUOK, MRPL36, SLC25A30, RMDN1, SLC25A25, ATP5MK, AURKAIP1, COX16, BCL2L10, COQ8A, SDR39U1, ATP5MC2, TFB2M, PGAM5, C6orf136, TMEM70, ACADSB, ACAD8, FUNDC2, ANGEL2, PGS1, GADD45GIP1, CYC1, VDAC2, HSPD1, TOMM7, SDHD, MCUR1, CISD3, CDK5RAP1, CPT1C, UQCRC1, AGK, PDHX, ALAS2, MRPL10, APOO, SLC25A19, MRPL4, L2HGDH, CPOX, ACAD10, NDUFA10, MTERF4, GHITM, SIRT4, LYPLA1, DLAT, PTGES2, MARCHF5, FDXR, NDUFV1, AGMAT, EXD2, NME6, POLG2, TXNRD2, DMAC2L, MTFR1, SERAC1, AIFM3, COX7B, TDRKH, ATP23, GCAT, BOK, SDHAF2, MT-ATP8, PLGRKT, COQ9, SDHC, SNAP29, PAICS, NT5DC2, TOMM40L, PRORP, NIPSNAP3A, HADHB, UQCC2, ECI1, COX10, TIMM50, ACSS3, NDUFA2, GLYCTK, MT-ND1, FHIT, PARL, CA5A, HEBP1, NDUFB6, UQCC1, AKAP10, COX8A, PDPR, MT-CYB, SLC25A15, HTD2, ACADL, ATP5MJ, GOLPH3, HSD17B10, FASTKD5, GARS1, MRPL23, COQ7, MCU, RSAD1, GOT2, TIMM8B, STX17, MTRFR, SELENOO, MFN1, NDUFAF4, BAD, PTGR3, COXFA4L3, GATM, ELAC2, KMO, OGDHL, TSPO, COX6A2, COX20, PDK4, CCDC90B, ME3, RIDA, THNSL1, SMIM20, DCXR, SPR, CCDC51, ADCK5, COX7A2L, ADCY10, IMMP1L, MRPL38, MUL1, ALKBH7, HAGH, NDUFA11, PRKN, SERHL2, MRPS22, NDUFA9, POLDIP2, SOD2, OXA1L, MT-ND4, AIFM2, PRELID3A, COX15, SLC25A42, SDHA, MRM2, GTPBP6, MAVS, SETD9, SFXN3, BCKDHB, CAT, ACP6, MTERF1, MTFMT, GPX4, FTMT, DNM1L, SPTLC2, COMTD1, HINT1, NUDT13, PXMP4, TOMM34, CHCHD1, BAX, ISCA1, COA5, TACO1, VWA8, MMUT, DNA2, CBR3, COX4I1, GTPBP3, VARS2, ANTKMT, NDUFS7, TSTD1, CHDH, SLC25A26, MCL1, SLC25A11, AGXT2, SCP2, MRPL34, C5orf63, COQ5, CPT1B, AIFM1, COX8C, NADK2, SLC25A12, NBR1, COX5A, MRPS5, ACAD11, CMC2, RHOT2, EHHADH, BCS1L, NDUFB1, DHRS7B, MTCH1, MCRIP2, MTIF3, STARD7, COXFA4, SPATA20, SCO1, PHB1, TAMM41, CYP11B2, ATP5ME, HINT2, ATP5MF-PTCD1, DNAJC30, UQCC3, TMEM177, ACSF3, IFI27, MRPS15, GRSF1, NIF3L1, CLPX, ALDH1B1, ATP5F1A, ECSIT, SLC25A16, MICU1, BLOC1S1, GLDC, SHMT2, SLC30A9, KARS1, LIG3, CMPK2, LONP1, GPX1, HTRA2, NDUFS6, MMAA, CHCHD4, SLC25A5, NIPSNAP2, ETFB, TXNRD1, MT-CO3, TRUB2, MRPL2, THG1L, NDUFB8, DHRS4, SSBP1, MTIF2, MGST1, NUDT19, MRPS16, LYRM9, MARS2, MIGA1, UQCRQ, NDUFS8, MIMS2, NDUFS3, IDH3G, CASP8, RMND1, COQ8B, SUOX, CRAT, PDF, MRRF, NUDT2, CHCHD6, ACAA2, HPDL, SLC25A36, TIMM29, PDK1, MAIP1, IDH2, CHCHD10, LIPT2, HEMK1, MRPL55, ADCK2, FXN, GLUD1, NRDC, CKMT2, FH, DDX28, PDK3, PPIF, MIPEP, ATP5F1B, SPHKAP, AK4, SLC25A24, MT-CO1, POLRMT, TOMM20L, TFAM, PRDX3, PPM1K, SLC25A3, CISD1, PTCD1, ATP5MG, CRLS1, MSRA, NARS2, HINT3, FASTKD2, OXSM, AKAP1, WARS2, FDPS, MRPL17, MPV17L2, COQ3, ACADVL, YBEY, NSUN4, NDUFC2, OGG1, YME1L1, ATP5F1D, RDH14, BCO2, SUCLG2, ARMCX6, MIX23, GLOD4, SQOR, DNLZ, BID, ACSM4, TOP1MT, PCCA, MCCC1, PMPCA, THEM4, NIPSNAP1, SURF1, NDUFB3, ACADM, MT-ND4L, SPIRE1, REXO2, CHPT1, SLC25A1, SFXN4, MRPL39, PYURF, CYP27A1, TIMM9, CPT2, ALDH1L1, ATP5PF, NDUFA12, MRPL21, MRPL22, RPUSD4, HSPA9, NSUN2, MMAB, PRELID2, C1QBP, DLD, ACO2, NDUFAF1, VPS13D, SLC25A32, TIMM10, COA7, NDUFS5, SLC25A33, NDUFV3, PDSS2, MPST, CMC1, COX17, PRXL2A, OPA1, PDP1, SMDT1, ETFBKMT, D2HGDH, SLC25A48, SUCLG1, COX4I2, NNT, NDUFB4, PCK2, SDHAF4, ETHE1, NAXE, NDUFB9, PRODH2, DHX30, TOMM5, FKBP10, MRPS18C, EPHX2, HSD17B4, FAM185A, SEPTIN4, HAO2, GATC, UQCR10, TMEM65, SIRT5, NAXD, FLAD1, ACSM2A, PABPC5, NUDT9, PIF1, PYCR1, CA5B, EARS2, METAP1D, TXN2, CYP11B1, MAOB, LIAS, DLST, SLC25A34, SLC25A45, OXCT2, SLC25A44, NUBPL, RAB24, NDUFB5, COX6B2, PNPLA8, HSD17B8, RFK, SLC8B1, MRPL54, NLN, TMEM186, MRPS24, CROT, LDHAL6B, COQ6, TEFM, LAP3, LACTB, MIGA2, MFN2, EXOG, GSTK1, MLYCD, CASP9
Column: 41598_2025_25476_MOESM1_ESM.xls-Supplementary_Table_1-Supplementary_Table_1_MRGs_downloaded_from_MitICCarta3_0_database

Genes (240): ACVR1B, NOX5, MAPK14, MAPK8, PML, IDH1, HSPB1, BACH1, STMN1, TXNIP, MAP3K5, HMGB1, FH, BNIP3, NGB, CDKN2A, KLHL24, NRAS, GPX4, PEBP1, GLS2, NCOA4, BRD4, WIPI2, STAT3, EMC2, FADS2, BID, SOCS1, DNAJB6, TSC22D3, TFR2, ZEB1, GPX2, PRKAA2, FTMT, TXNRD1, PRDX1, ALOX5, PANX1, TMBIM4, CISD1, SLC2A8, ZFP36, SCP2, SLC38A1, GABARAPL1, ATG5, ELAVL1, SCD, SRXN1, VEGFA, KRAS, NCF2, AKR1C3, SELENOS, SETD1B, PCK2, RGS4, PLIN4, LPCAT3, PROM2, ATM, AGPAT3, MAPK1, GDF15, TUBE1, OXSR1, TF, EGLN2, MAPK3, CARS1, HERPUD1, DPP4, EIF2S1, CDKN1A, CXCL2, CS, AKR1C1, DRD5, SESN2, ENPP2, HAVCR1, WIPI1, PGD, MTDH, SLC2A14, ACSF2, AKR1C2, G6PD, ATG16L1, LURAP1L, MT1G, HMOX1, CBS, SLC2A6, MT3, ASNS, SLC40A1, DDIT3, NFE2L2, CISD2, CA9, NFS1, IFNG, JDP2, MAFG, ALOX15, NOX3, ATP6V1G2, DDIT4, TRIB3, CHMP5, SQSTM1, HIC1, NNMT, HSD17B11, NF2, HRAS, VDAC2, VLDLR, BMAL1, RRM2, EGFR, DUSP1, HBA1, GCLC, YY1AP1, GOT1, SRC, NOS2, PHKG2, ABCC1, PRKAA1, NOX4, ACO1, NOX1, MTOR, TFRC, IL33, AURKA, SLC2A12, HAMP, TP53, FLT3, CAV1, CAPG, TLR4, ATG13, CYBB, ANGPTL7, ISCU, RELA, ARRDC3, SIRT1, HIF1A, ATP5MC3, SLC2A1, BECN1, IL6, ALOX15B, FBXW7, CHAC1, HELLS, DRD4, EIF2AK4, FTL, SNX4, SLC2A3, SP1, HSPA5, GABARAPL2, NQO1, ALB, ALOX12B, ZFP69B, PLIN2, SLC7A5, SLC3A2, SLC1A4, GCH1, RB1, OTUB1, STEAP3, ALOX12, RIPK1, PSAT1, PIK3CA, FTH1, YWHAE, MIOX, ACSL4, UBC, ACSL3, ALOXE3, LAMP2, PRDX6, PTGS2, HILPDA, MUC1, HNF4A, CDO1, MAP1LC3A, TNFAIP3, FANCD2, ATF3, SLC7A11, TFAP2C, TGFBR1, GABPB1, SAT1, CD44, ZNF419, DUOX2, ULK1, IREB2, SLC1A5, CHMP6, HSF1, MYB, ANO6, JUN, RPL8, XBP1, DUOX1, LONP1, ATG7, ATG3, KEAP1, AIFM2, ULK2, GPT2, ATF4, CEBPG, ATG4D, EPAS1, LPIN1, MAPK9, BAP1, TP63
Column: 41598_2025_25476_MOESM2_ESM.xls-Supplementary_Table_2-Supplementary_Table_2_FRGs_downloaded_from_FerrDb_database

Paper: PMC12644588
